Source: Rummagene, which extracts columns of genes from supplementary tables. Genes are given as human symbols even where the study used another organism, and not in the table's order.

Genes (12): ATP5F1B, B4GAT1, DLD, EXT1, GALNT2, HSD17B4, MAT2B, NME1, PFKM, PGD, PNP, UGP2
Column: 12015_2025_10877_MOESM5_ESM.xlsx-KEGG_module_Proteomics_data_LEP-geneID

Paper: PMC12316787
